Paper: PMC10915201
Gene lists read by software from the paper's tables and supplementary files (Rummagene). Names were converted to human gene symbols, whatever the organism studied; row order is not kept.

Column: fped-12-1299341.nxml-Table_1-Unnamed_0
Genes (9): ADGRV1, CACNA1D, COL9A2, MYO7A, PEX5, SLC4A11, TRIOBP, UBR1, ZNF469
